Paper: PMC10327195 (part 2 of 2)
Gene lists read by software from the paper's tables and supplementary files (Rummagene). Names were converted to human gene symbols, whatever the organism studied; row order is not kept.

Column: media-4.xlsx-AS_events_F2-II-1-Unnamed_5
Caption: in 2,859 genes in proband F1-II:1 compared to his parents (Figure 2B, upper panel, **Table S3**)
Genes (1453): EPB41L2, PRKRIP1, TAF1C, EIF2B4, XPOT, WDR83, SLC30A6, DDX39B, FAM13B, SLC22A17, AACS, ANAPC15, TMEM150A, POMT2, SELENOH, MPDZ, USP39, NUDT4, SMPDL3A, ATE1, PLEKHA6, LARP7, FBXO42, SARS2, MDK, ATP13A3, PDLIM7, VEGFA, PAN2, NOSIP, TCF7L2, PLCB3, ADAM33, ERMARD, LARS1, PRKAR1A, PEA15, CHD1L, FN1, BROX, FHL2, RECK, RAD23B, RPL7L1, HNRNPC, JAKMIP3, SEMA4G, ZMYND8, DRC10, MARCHF7, POM121, BCS1L, RAB34, NFASC, RBM39, EVC2, CALHM2, ANKRD11, EVI5, DXO, IL1R1, GMPPA, CAD, MEGF6, NEO1, GBA2, EFCAB14, TRA2B, CACNA1A, MED24, RABGEF1, TMEM67, CREBBP, PDE4DIP, DCTN1, HUWE1, ASL, ADAMTS10, ZNF394, IDH3A, UPF1, DIABLO, FKBP10, GTF2IRD1, ENO2, TCEA3, TMEM200A, FAN1, KRABD5, HDAC7, PRR14, SNED1, CCDC18, SEC22B, HNRNPAB, G6PC3, EZH1, PAM, FAP, MIA3, PDXDC1, ARHGEF18, ETAA1, PILRB, APP, DDB2, DUSP12, EPHB6, PMPCB, CCNL1, MMP27, ABCA7, OGA, ARFIP2, AP3M2, SLC25A39, EVA1C, METTL26, COPS6, ARHGAP21, GLB1, ZNF696, CCDC28B, SENP5, DAGLB, SPAG7, GTF3A, ACP1, MPZL1, DBN1, SRSF5, RPLP0, EIF4G2, DMTF1, ZNG1E, MAF1, MBNL1, ORAI3, NASP, TMEM116, METTL3, FAM131A, OMA1, BOP1, EIF6, PLAGL1, ENSA, CCDC14, TAFAZZIN, ELF2, MRNIP, TMEM11, GIN1, NDUFS3, PDCD6, GRINA, ANAPC4, EIF4A2, CC2D1A, DEMA1, AUP1, CEP112, UCKL1, HSF1, IDH3B, NECAP1, MYL6, ADGRA2, BHMT2, NSFL1C, DYRK3, RASA4, ABHD17A, GALT, MTX1, TTL, SPIDR, PFKM, FCGRT, NFE2L1, PLXNB3, CCSER2, PHF7, GLMN, MED14, IFRD2, COP1, TMEM117, SUGP2, RAB1A, PLSCR1, CDK5RAP2, SZT2, TIPIN, ADD1, GOLGA4, WASHC1, WASHC2C, SBNO2, COQ4, MYO1B, NUP85, CRAT, PLA2R1, HCFC1R1, DNAJC7, ARHGEF10, DPM1, IGF2BP3, OSR1, METTL6, RFX8, UBE3A, FUBP1, RTN3, CYB5R5, SCPEP1, DOP1B, WDR45, TSLIG1, BACC1, NOMO1, GIPC1, TSPAN4, HRAS, LRRC75B, SLC26A6, GTF2F2, ARHGAP12, HSPBP1, GTF2H4, RIC1, PNPLA6, HIP1R, BAHCC1, MAP4K4, DNAJC9, NPRL2, NFKB2, RAD17, PKP4, FASTK, VDAC2, FAAP20, TRIO, FIBP, MCRS1, PRPF40A, PGAP6, SNRPB, CRELD1, MAP4K2, DDHD1, U2AF2, TMBIM1, NBPF8, ZNG1A, POLD4, ARF4, MICALL2, PPP1R35, MYL9, TIA1, CNPY3, USP34, FLYWCH1, NELFE, HEXA, POSTN, HDHD5, LTAP1, IDUA, NBPF26, SLC16A4, TUBG1, DNALI1, WNK1, ATG4D, GALNT10, PPIP5K2, PALM2AKAP2, CCZ1B, PSMB1, CIT, BLOC1S6, ATOSA, FAHD2A, DDX42, RPL17-C18orf32, KRIT1, CDK11A, APH1A, PCGF1, BBC3, MRC2, SIRT2, RHBDF1, TAF6, GTF2H2, IRAG1, THAP12, SESN2, GPSM2, HSPB1, PCIF1, GUSB, TIMM8B, SENP1, DCTD, OSBPL1A, OSBPL2, NOL6, MTRR, NFATC2IP, NHERF2, C1D, FIP1L1, PLRG1, EPB41L3, PFDN5, ANKRD12, RASSF8, ZNF532, ARFGAP2, WDR46, TMEM179B, PIGT, TRAK1, LARP1, DDX52, ACY1, TRIM22, TMEM87B, CKLF, CEP95, TCF4, ANXA11, LY6G5C, FBXL19, UBAP2L, SULF1, RING1, HLA-A, COPB2, PARN, VARS1, SNX19, MRPL18, CAPN7, GLIS1, PPP1R14B, RAB11FIP5, BOC, UBFD1, ADCY4, DDX18, PBLD, DAB2, SRPRA, MCRIP2, IFI44, FZD6, RDH11, IDS, CPSF4, ABCD4, PLEKHM2, ILKAP, CNTROB, BAX, ACADM, NNT, CACNA1C, MYL6B, RPS9, NBPF12, STX8, QTRT1, KMT2B, NUP214, TKFC, SP140L, ZFPL1, HECTD1, CCNG1, EML1, NCK1, CRIM1, ASS1, PFDN2, ITGB1BP1, CCAR2, BTBD19, AXL, WDR20, COL6A1, MFSD12, NEXN, CASK, CHKB, LENG8, CAST, BRD2, CTTN, HDAC11, KANK2, MATR3, HNRNPM, CAMKK2, CFAP410, CLASP1, ZNF512B, SIRPA, PPP1R12C, ZC3H11A, ARHGEF11, TERF1, MAP4, MED4, CNOT2, ADAMTSL4, NPIPA5, ARSA, IL17RA, FLT3LG, TCEA2, DPH3, SMUG1, PLEKHA4, MRPS18C, SAT2, PPDPF, CAMK2D, CTSL, AAAS, PIDD1, IFT20, GSS, CTSA, MFF, MAGOHB, RPS27A, TMEM91, ADCK5, SWI5, SEPTIN11, FLOT1, CTNNAL1, CDC123, CAMTA1, CD44, DDIT3, UNC50, LUC7L, HDAC10, PLD3, MYO1C, SPHK2, TMEM120A, ZNF207, MPDU1, YIPF2, CENPX, TAF1A, IL15RA, ADAMTS12, HSF4, PRR16, COL12A1, RNASEK, PSMA4, LSM1, SERF2, LYPLA2, RPRD1A, MRPS22, SMARCD3, PPP2R1B, ZCWPW1, HDAC5, GNB1, HYPK, HHAT, CDHR3, HEXB, NPIPA1, TCIRG1, VPS52, GDI1, COL13A1, MIB2, DECR1, CD46, LTBR, ARGLU1, PNISR, PCSK4, UROS, SUGT1, NUCB2, ENPP2, MACF1, RHOQ, CHKA, ZFAND2B, DVL1, STUB1, MAP3K12, USP8, COPA, SLC25A11, ARHGEF40, CAMK1, PCMT1, GCSH, TSC2, SURF1, IFTAP, CEP70, CREBZF, DMPK, MAFG, CRLF1, COL6A2, SBF1, IL11RA, STYXL1, LTBP1, DYNLL1, DHX9, BMAL2, ACAP3, ACD, PACSIN3, EIF3M, SLIT3, DRAM2, ZNF384, RAPGEF2, SLC4A2, CCNDBP1, TNC, ABR, AKT3, CAPN2, SSX2IP, KIF22, MYNN, GPCPD1, SREK1, DNM1L, ZNG1B, ANO6, MINK1, SENP3, NDUFS4, RRBP1, NCOR2, ANAPC5, SLC25A3, R3HDM1, PPARD, U2AF1L4, DLGAP4, PKIG, SYNE1, NAAA, ZNF195, MTG1, SOBP, FNBP4, MLH1, COL16A1, ZNF598, GBP3, PCNX4, NUMB, GNAS, CIRBP, FAM114A2, RWDD3, TEAD2, MPPE1, NDOR1, SEL1L, CSRNP2, INO80E, IFT43, HMG20B, ZNF3, TUBA4A, PPP2R5C, PRRX1, ATXN2, PCNP, SEC16A, CSDE1, RBSN, KLHDC3, FYN, PTPA, NARS1, COPZ2, UBE2D3, ALDH3B1, RUSF1, CACNA1G, KNTC1, SLC50A1, ATP5F1D, NGLY1, LIMCH1, TFPI, CDK10, SMAD7, SUCO, TBC1D19, CARS1, MTMR11, SERPINE1, TPM1, VPS13D, WDR83OS, KRR1, RPL23, UBE2Q2, NEK9, DPM2, HPS1, NBR1, PKN1, SMARCA2, SLIT2, PLXNB2, PIKFYVE, CCDC92, HDGF, CLTA, CDK20, PDCD10, PNPLA3, ITGA7, WDR73, THBS3, ALG8, SPNS1, CLIP3, GOLGA8A, CENPC, HEXIM2, RWDD2B, ATP5MF, ATG13, VDR, NCOA2, HAUS4, ID2, MME, MRPL11, NIPA2, SLC35F5, LPIN1, TCFL5, ACACA, ALG9, METAP2, LPIN3, MCRIP1, VHL, DCN, RPS15, TRIM69, FAS, ZNF513, NAA60, TSPAN17, KRTCAP2, FBXW8, SPDL1, BCL2L2-PABPN1, CEP250, PTPRA, SDF4, RARG, RIPOR2, TRAPPC1, RFNG, ERI3, PLPP4, EXOC7, ARMCX1, EEA1, METTL17, SKIC8, ZBTB17, ATF6B, FAT1, MTX2, PDGFRB, PPM1F, SCNN1D, TXNIP, CFH, TMEM119, HGSNAT, MPV17, TBCEL, ANKRD10, PLCB4, GCOM1, NOL8, ATXN2L, CHFR, SEC31A, POLG, ADAM15, PSG9, CCDC9B, CBY1, BTN2A1, CHAF1A, CORO1B, USP48, ZNF780B, PTK2, RHBDD2, TTC8, MYO19, GPALPP1, ZMYM5, TPR, LSS, MINDY1, PTCD3, SNX17, PYROXD1, NAPRT, MAPK12, PTRH1, GOSR2, ASH2L, STK36, KIAA0753, TDG, PRKDC, TUBG2, MACROH2A1, ADH5, MASP1, ZNF326, CABIN1, KALRN, PLPP5, PAXX, EEF1D, THRB, R3HDM4, ITM2B, MROH1, CBX3, MIA2, PVR, MFGE8, ILK, HLA-DMA, NFIX, CLASRP, RPS24, CCDC82, PPIA, STAT6, DESI2, BICRA, FXR1, NLRX1, ELN, EPS8L2, TPM2, CTNND1, PTDSS2, MYADM, ABCA5, RIOK3, CXorf38, CACNB3, FAM76A, SREBF1, SLC6A9, RAD1, ETHE1, DHPS, NAA35, SEPTIN3, REX1BD, UBE2V1, COL8A1, SIPA1, ARHGEF25, HAUS5, CUEDC2, SAXO6, ADGRB2, GLYCTK, DDX60L, BECN1, PSAT1, CLN6, POLDIP3, RBM23, SCYL1, E4F1, NCALD, MAN2C1, HMCN1, HLA-C, MTHFD2, SHISA4, MINPP1, AKT1, DDX23, PLXNB1, FXYD5, METTL8, MAN2B1, DENND10, MMS19, LAMB2, SPOP, CUEDC1, INPP1, EVI5L, SRSF3, HNRNPA2B1, EIF2B5, NUP160, MMP19, HMGN1, ZEB1, SIRT6, EIF3G, CLSTN1, SLC12A9, EMC1, CIAO1, UPF3A, PICALM, ZBTB9, SAMD4B, STAT2, ATAT1, IRF3, SLC25A16, DCAF8, RAB4A, HIKESHI, CFL2, ABI1, CCNE2, IVNS1ABP, RBM5, GNPTG, AEBP1, TRNT1, RNF213, BCLAF1, SLC49A3, PSMD4, PHACTR2, PDXK, DPH7, ZNG1F, PHKG2, OXR1, ANXA6, HDDC2, ORMDL1, MAP3K7CL, GAK, ATAD3B, GOLGA2, PPP3CB, STARD3, PHF19, RBM6, ANK2, ACTR6, GID8, H3-3B, CCN5, LEPR, OCIAD1, SPEG, DOCK5, CYB5R2, NEDD8, SP100, GREM2, SGIP1, ZNF414, N4BP2L2, BMP1, FAM216A, SMTN, ARRDC2, DMAC2, NUMA1, KCTD10, CSNK2A2, GSTZ1, IFI16, WDR55, NUPR1, ITSN2, ARIH2, TMEM98, CTPS1, ACADVL, TCF3, DAP3, GNL3, ERG28, EWSR1, PHTF1, STARD4, RBX1, C1RL, USP53, ECHDC2, INF2, TOM1, MCAT, POMT1, RNF40, FAM193A, MTMR2, TIAL1, INPPL1, PODN, LSP1, DONSON, DENND2B, HNRNPH1, TBC1D23, PRKG2, ARL16, ACTN1, CENPT, SCARB1, INTS8, PBX3, TUBGCP6, SLC16A5, ZNF687, CARS2, EFHC1, ANKRD17, SKIC2, PLXNA3, PSME2, ARHGAP24, TVP23C, INTS3, MLKL, MKNK1, SMYD2, NAGK, FBXW5, FAM168B, UGGT2, HTRA2, PTPN13, SPAG8, USP19, TRPT1, DENND1A, MAPKBP1, RPL15, RGS11, IQCK, SH3D19, SHOX2, POLR2H, COMMD4, MED15, NFATC2, ERBIN, KAT5, IL17RC, IL17RE, WDR13, NPHP1, PAPOLA, P3H4, RHBDD3, ANKZF1, FDPS, CERT1, ZNHIT1, SUPT20H, ZRANB2, FAXDC2, MCEE, GSN, THOC1, COL21A1, SNX14, RBPJ, GPS2, TEX264, PEX1, FGFR1OP2, RBMS1, ENAH, EPS15, GAPDH, BMS1, CALD1, GORASP2, FAM219B, HNRNPH3, MICAL1, TMEM126B, PPP2R3C, DGKA, RXRB, ASPSCR1, STT3B, PPFIBP1, HACL2, AGRN, KIAA1217, AP1G2, HAUS1, SNW1, LTBP4, MINDY3, TBC1D5, ESYT1, TSTD2, SNRPA1, SEPTIN10, NCOA7, ANAPC16, USP3, TBCE, TRMT2A, GRN, COG2, MYSM1, SLC37A3, MED17, FAM193B, HEATR3, NAV1, ZNF608, CHCHD2, RPS28, ANKRD52, ELOVL1, FKBP2, CC2D1B, COX7A1, SLMAP, DCUN1D2, ARB2A, QRICH1, DST, BIN1, RBMS2, CTU2, PRRG2, DDX5, UBE2F, KLC1, SCAMP3, SUN1, DSN1, TM2D3, USP20, MFAP4, PCNA, EIF4B, TVP23C-CDRT4, EPC1, ST7L, ARL6IP4, TJP1, SMYD5, SF3A2, PWWP3A, TMEM248, SLC35B3, PRR3, PCSK7, DZIP1, PLPP1, PLAU, PHLDB1, EMP3, RPL28, GK, WDFY3, GUK1, FBRSL1, PLXND1, REXO5, AVPI1, RPS21, HNRNPDL, SMPD4, CDC14B, ORC2, LRRC37A3, FASN, GLA, KTN1, EEF1B2, PYCR1, ANAPC11, DYRK1B, TOR1AIP1, BIVM, PREPL, ASNS, ZCCHC9, NOLC1, XRCC1, GPD2, HECTD3, PLIN3, BAZ2B, MAMDC4, RAF1, TTLL3, COG4, FUCA2, SYNGAP1, FMN2, TTC7B, RPP21, DDAH1, SMARCA1, JTB, HSDL2, TPGS2, NOP56, MITD1, NBPF9, LMAN1, MTSS2, MAD2L1BP, C6orf89, LRP1, PTP4A2, PCBP3, ECH1, XAB2, TTC31, LTBP3, CRELD2, PTPN23, WDR11, CLK3, RPL30, SGMS1, PIBF1, RNF8, NCKIPSD, EIF5B, DTWD1, CUL7, CSNK2A1, CANT1, POLM, CMTR1, RABGGTB, NAP1L1, SYNC, EVA1A, PLK3, MAN2A2, OS9, TPD52L2, ARHGEF7, SUSD1, PAIP1, MKNK2, SERHL2, CRISPLD2, TBC1D16, ARHGEF1, GANC, TCF25, PXN, PRPF40B, C10orf143, CYFIP1, LZTFL1, CPSF6, DGUOK, STK11, RNF170, NIT2, SMC4, FBXO38, PPIE, RCBTB1, MLLT6, HNRNPK, OPA1, U2SURP, MAP3K7, ACAD9, SMARCC2, CTBP2, ZNF639, IRF9, LTBP2, CHTOP, BRPF3, SAR1B, IQCB1, PPRC1, ZDHHC4, ASMTL, UNC5B, LRCH4, PNKP, SVIL, ARHGAP5, HMGXB3, RSBN1L, PHF1, HEATR5B, LCAT, WARS2, SGSM3, BAP1, RANGRF, PCBP4, CNIH4, ODF2, UBR5, DHX16, USP5, ZDHHC7, MRPL55, ITPR3, SPAG9, HNRNPF, NADSYN1, MUTYH, CLK4, COPS7A, RPRD2, NSUN3, COL1A2, ACIN1, MELTF, B4GALT4, CCNB1IP1, S100A13, ARHGAP29, PCDH18, ABHD11, FANCG, VIM, ABCF3, RARS2, METTL5, XG, ISYNA1, ULK3, DYNC1H1, DNM2, POLR2J3, PMM1, SELENOW, PML, FST, DNAI3, RABEP1, SHISA5, MAT2A, PI16, ACTL6A, PTMS, TSPAN31, ATG16L1, CCDC9, ARMC10, AFMID, IMMT, RABEPK, DCAF6, CSGALNACT2, POLR2G, TCP1, CDK5RAP3, BCL2L13, PLPBP, NABP1, FBLN1, ACOT2, BABAM2, UBE2A, NOP53, CENPV, PTK7, SEPTIN2, RBM3, SIPA1L1, NT5C, FNDC4, DPP7, MBNL2, ECM1, ABI3BP, SBF2, MRPL33, ELP2, SARAF, ATP13A1, PSME3IP1, TRIQK, MYO18A, ARHGAP23, GLYR1, LMNA, ANKRD27, COL5A1, MGAT5, MYOF, ZNF160, LRIG3, CSNK1A1, COL6A3, YIPF1, MFAP2, NQO2, ITGAV, ST6GALNAC4, TMEM214, GGA1, CERCAM, PET100, FAM114A1, ALMS1, PMS1, AQR, P2RX4, MYBBP1A, SPATA18, LLGL1, HMGN3, ATG2A, COPB1, BAG6, LRRC37A, MFAP5, EP400, ATP5MK, LRMDA, LDB2, SUMF2, TRA2A, PRKCSH, SRSF7, FLII, NPRL3, FOXRED1, STING1, MDGA1, NIN, PRP4K, COXFA4L2, CHORDC1, SLC39A9, PRPF8, CHD4, RSRC2, TRRAP, CRYZ, RCAN2, SCRN2, CEP44, SHARPIN, RNF25, TMX2, CCNL2, SRSF2, PPIB, SLC75A1, ZNF226, SLC35B1, DCAF15, ZNF707, NDUFS1, NADK2, RNF185, HDLBP, PTPRS, CCNYL1, APBA3, NANOS3, B3GALNT1, GSDME, NPR2, BNIP2, MTHFD1, BEND6, DNASE1L1, VASP, TCTN1, RHOT2, NOTCH3, CDK16, SNRPC, HNRNPD, HSPG2, ZNF664, AMZ2, CHD3, TMEM50B, CCDC97, MGST1, ITGB3BP, ZCCHC18, MZT2A, CYBC1, ASPH, SPG7, PKM, CD164, EHBP1L1, KATNIP, CCDC107, EML3, TSEN2, HGS, CAMK2G, HMOX2, AP1S1, ITGBL1, HSPA9, SPATA20, GRM4, DNM1, AGAP3, HSD17B14, TSC1, ARHGEF12, KLHDC2

Column: media-3.xlsx-Common_DE_genes-Table_S2
Caption: exact test, Figure 2C with no disease relevant gene set enrichment (Figure S6B and **Table S2**)
Genes (78): ADGRD1, LIPG, ACTC1, GPC4, MYH14, SNCA, EMB, DLK1, CXCL5, PPP4R4, NPR3, CACNA1H, DLX3, LRRN3, GRHL3, NKD1, RPTN, FERMT1, DNAJC6, GPR158, ANXA8, PLXDC2, BRINP1, HOXC10, NPTX1, PPP1R14C, CRLF1, EGFLAM, IL24, MAOA, STEAP4, L1CAM, GALNT16, KCNH8, CDKN2B, CDA, VAV3, CLCA2, LDLRAD4, SFRP4, SGCG, ST14, S1PR1, MEST, FBN2, PTGER2, CLU, COL11A1, HSPB7, INPP5D, CRACD, CLCNKA, ABCG1, CFD, CDH6, S100A14, GRHL2, LRATD2, CLDN1, ADRA1D, ARHGEF28, A2M, KANK4, PNLIPRP3, CD24, CHI3L1, CLEC3B, HSPA4L, PCSK2, TCF7, VIPR2, IRAG1, FNDC1, ARAP2, ISYNA1, JAG2, SPINT2, PCLO

Column: media-3.xlsx-DE_genes_F1-III-1-List_of_Differentialy_Expressed_Genes_in_F1_III-1_
Caption: exact test, Figure 2C with no disease relevant gene set enrichment (Figure S6B and **Table S2**)
Genes (529): KLK11, MMP10, PPP2R2C, LAMC2, COBL, SLC13A5, CGN, PCSK2, SP6, CNFN, SECTM1, CELSR2, IGSF3, JAK3, DAPP1, HCAR3, EEPD1, PLCH2, SPINK6, B4GALNT3, COL11A1, PENK, LYPD3, TMPRSS11F, BMP7, MMP8, FHL1, IL22RA1, EHF, FOXS1, SPRR2B, ADGRF1, LCP1, SFRP4, PLA2G4D, LRRN3, DSG2, AREG, F2RL1, CLU, PGLYRP4, KANK4, CD24, SRGN, PCSK1N, ADA, SERPINB7, CRYBG2, ZBTB7C, HOPX, IFI27, NOS1, CRACDL, TMPRSS4, PLA2G2F, RASSF6, SLC47A1, S100A9, MT1F, PKP1, LAMB3, TUBA4A, EPPK1, GRHL3, FAM180A, PRSS8, RNF43, KRT1, LRRC71, TFAP2A, OVOL1, SLC6A2, SPINT1, FBXO2, SPON2, SLC28A3, P2RY2, CFD, SPRR2A, TPD52, IL24, TMPRSS11D, LY6D, PLCB4, HOOK1, ANXA8L1, COL21A1, SERPINA5, LCE3D, OGN, ACAN, CDH6, LGALSL, ABLIM2, FBN2, BSPRY, AQP3, KRT6C, GALNT3, PEAR1, MAL2, CXADR, TMPRSS13, PLEKHA6, AKR1C1, MPZL3, RRM2, HSPB6, COL10A1, KRT5, SERPING1, GRHL2, TMEM130, KLK8, SORBS2, ELFN2, PTPRO, TMC6, CAPNS2, ADRA1D, GJB4, OPCML, KRT13, LRRC15, SNED1, EPHA5, DNAJC6, L3MBTL4, COL14A1, ALDH3B2, HOXC10, CALML3, ST14, SDR9C7, PNLIPRP3, KRT9, CAMSAP3, SPRR2G, NPTX1, S100A7, TNFSF14, SPRR1A, PLA2G4F, TLR4, RASGEF1B, A2ML1, ARHGEF28, ARAP2, PLA2G2A, CEACAM6, IRAG1, NIPAL1, HSPA4L, A2M, CCN5, SPRR2E, CXCR1, SLC6A11, AKR1B10, IL1A, ITGB4, ABCA12, JUP, FBLN1, VAT1L, DLX3, GABRA5, LPAR5, DSG3, SFRP1, ADCY1, CYP1A1, VIPR1, IFNLR1, SPRR1B, ADGRG1, RAB25, L1CAM, DLK1, IGFL3, SDR16C5, WFDC5, ATP10B, PTPRZ1, LARGE2, PANX2, VIPR2, SACK1A, DSG1, PCLO, ANXA8, S1PR1, LGALS9C, CLCNKA, LIPG, WNT16, IL20, CDS1, TNS4, TP53AIP1, IGSF10, TINCR, ST6GALNAC2, DSC3, SYNPO2L, GSDMC, ADGRD1, NECTIN4, SNCA, NRCAM, TNFAIP3, ADGRF4, KRT17, GSDMA, SERPINB13, PPP1R14C, S100A2, SDC1, CALML5, FXYD6, NCCRP1, SDR42E1, BRINP1, KRT18, KRT14, KRTDAP, VSNL1, IRF6, ZBED2, C4B, CACNG4, CLCA2, PLA2G4E, GPC4, KRT6A, TGFB2, INAVA, CDH1, RARRES2, EGFLAM, LGALS7B, MAOA, HCAR2, IL18, DSC2, HOXC13, EVPL, JAG2, KRT16, COL4A6, CRCT1, UGT1A6, TNFSF10, STEAP4, SACK1F, ENC1, IL36G, BNIPL, TACSTD2, ALOX15B, VAMP8, KCNE4, SLPI, TCF7, PRSS22, EPHA8, PLCH1, SPRR2F, GPR15LG, RASSF10, ACE, MISP, TRIM29, SPINT2, INPP5D, SLAMF7, ISYNA1, CLEC3B, CERS3, APOD, IGFL1, WNT7A, ABCG1, OCLN, KRTAP4-12, ESRP2, TMEM40, TRPV2, FERMT1, AQP10, SH3BGR, S100A14, KLK7, SLURP1, TDO2, PPFIA4, LYPD5, ADRB2, SH3RF2, CWH43, NPR3, GALNT13, DOCK8, CHI3L1, MYH14, ZSCAN1, PKP3, KCNK15, SFN, TGFA, S100A8, SLC7A14, GJB3, PTGDS, EPGN, KCTD4, ITGA6, FGFBP1, LRATD2, IL36RN, S100A12, MACC1, LY6G6C, EMB, BARX2, CACNG8, GBP6, PALM, PDZK1IP1, BHLHE40, KRT6B, MPZL2, LRAT, MT1X, TP63, BBOX1, CAMK2B, POF1B, KCNA6, SOX15, NLRP2, PIANP, CTSV, PDGFD, RTTN, DES, CDSN, ALOX12B, CA2, KCNH1, PGLYRP3, IQSEC3, CXCL5, KLK6, LPAR3, NOVA2, RNASE7, HAP1, MYOCD, GALNT16, E2F8, MT1H, BCAS1, STON2, MUC1, AP1M2, CACNA1H, GGT5, FHAD1, ADAMTSL2, UPK1B, NRARP, PRRG4, RNF223, IGFBP2, IGFL2, CDKN2B, LAD1, VNN2, GPRC5B, LAMA3, ADH1B, IQANK1, SCUBE3, PTHLH, HEPHL1, SYK, FOXN1, LPXN, C6orf141, TNFSF8, KRT75, KLK9, SERPINB3, NKD1, ESRP1, CRLF1, SACK1C, ENDOU, SACK1B, ST8SIA5, PERP, PAK6, KCNH8, COL6A6, CDH3, S100A7A, SERPINB4, RHCG, KLK5, DSC1, CKMT1A, TTC22, G0S2, CYP4F22, NEFL, EXPH5, BHLHE22, SCEL, REEP1, BMF, NMU, LDLRAD4, C5orf46, FNDC1, USH1G, BIRC3, HAS2, CARD11, C1orf116, ELF3, FXYD3, CRACD, RIPOR2, ADAP1, DUOXA1, GJB6, MT1G, KRT80, TMEM59L, UNC13A, LCN2, DUOX1, RAET1L, MYO5B, CDA, HES2, LCE3E, IRF5, RPTN, MT1M, EFNA1, PPP4R4, PLPPR4, COL17A1, CLDN1, SPRR2D, GPX2, CYP27C1, CRB3, SYCE1, ZNF750, SGCG, SPINK5, PTK6, ATP8A1, TSPAN12, MYBPH, CD163, GJA5, LOC102724428, ARHGEF37, FBXO32, ITGB6, MEST, LLGL2, ANXA3, KLK10, IFI44L, SERPINB5, SAA1, ACTC1, GPR87, CNTNAP2, PTGER2, BPIFC, B3GNT3, GJB5, MMP28, VAV3, ALDH1A2, GNA15, HEYL, KRT81, MAB21L4, SLC6A20, TMCC3, CDC42BPG, PRR9, CBLC, IGSF9, HSPB7, SULT2B1, DEPP1, PDE1C, SACK1H, GPR158, CKMT1B, ERBB3, WNT10A, GFRA1, FXYD1, SBSPON, ACTBL2, CASZ1, TFCP2L1, IVL, GGT6, FAT2, POU3F1, SVIL, ODAPH, KRT31, TNNT1, PLXDC2, C6orf15, SPRR4, CYP24A1, KRT15

Column: media-3.xlsx-DE_genes_F2-II-1-List_of_Differentialy_Expressed_Genes_in_F2_II-1_
Caption: exact test, Figure 2C with no disease relevant gene set enrichment (Figure S6B and **Table S2**)
Genes (882): ADRA2C, SFRP4, ACTB, ID1, ST6GALNAC5, NPTX1, CDH6, HIRIP3, DLL4, VIPR2, PRKD1, RGS8, ANGPTL1, PCDHAC2, MEST, SGIP1, NREP, COL24A1, PROK1, MSMO1, KCNE3, PPP1R9A, SMOC1, LRRC61, ADAMTS1, POU5F1B, HOGA1, MBOAT1, CA7, BCKDHB, PRKAA2, FUS, PXDC1, PPM1H, NOS1AP, EPDR1, IL1RAPL1, WWC1, GALNT16, CRISPLD2, WNT2, POMC, MMP23B, SLC1A3, DLX4, AGBL2, SLC14A1, A2M, CASKIN1, PLCG2, MYBL2, CELSR1, SORCS1, CFAP52, ATP1A2, ELN, TM4SF1, TMEM178A, TPM1, CGA, C1QTNF3, MYH14, CCDC30, ARHGEF16, SPATS1, RASEF, AFAP1L2, ST6GALNAC3, MDGA2, RENBP, TUBB3, VWDE, DRD2, NHSL2, LOC102723996, EPHB6, PREX2, TMC1, ZNF503, HLA-DRB1, TRIM61, AMPH, CRLF2, TCF7, SARDH, SCD, TM4SF4, HCN1, MGARP, USP18, FAM180B, ACTG1, NCKAP5, TMTC1, ISYNA1, CDKN2B, ELOA2, MYO7B, MMP11, ARAP2, PTX3, IL33R, GUCY1A1, ASS1, TG, FLG, SNTG1, C1orf226, ZNF728, SOX8, CCDC102B, IRX3, PCOLCE2, PHOSPHO1, IL24, CHL1, GATA3, AHNAK2, KCNMB4, RGS17, ATOH8, FNDC1, MSC, LHFPL3, GREB1, PTGIS, SAMD12, PF4V1, METTL24, DACT1, MALL, CADM1, HOXB7, PPP1R14C, PAX9, ENPP5, KCNJ8, DRAM1, LOC101927345, TSKS, SEZ6L, DEPTOR, GMFG, EDIL3, CCN2, RRAGD, PAPPA2, ZWINT, INSC, TLE1, RASGRF1, RBM46, CD300C, SH2D1A, SCN4B, RNF180, HLA-DRA, INSIG1, TSPAN2, CCL7, PLEKHG1, PRELP, CXCR6, HAPLN3, PPARGC1B, CCN1, INHBB, MAP7, EYA2, ATP2B3, PAQR5, TUBB6, PLXNC1, GYS1, AOC3, AIF1L, LANCL3, SEMA6A, SFMBT2, FMO3, KIF13B, NCALD, PDE4B, ZFP92, DLX2, CACNA1H, PLEK2, GINS2, INPP5D, IL19, MYOC, LIPG, KCP, ANKRD63, TENM4, FBXO16, SLIT3, ADAMDEC1, CCL2, GREB1L, ACSM5, EVI2A, ZBTB16, CELF2, PACRG, PLD5, STEAP4, ATP6V0D2, LGALS3BP, TMEM178B, SOX6, TMEM158, C10orf105, FLACC1, SRSF2, PTPRE, NPAS1, CRIP1, GADD45B, GNPTAB, CDKN2C, B4GALT1, GDF10, GRM1, GPR83, PCDH11Y, GRIA4, SGCG, HEY1, BDKRB1, SOD2, FABP3, CDH9, TAGLN, ABCG1, SEPTIN4, PNCK, CYP2J2, INAFM2, CD74, CD24, RAD51, HMGCS1, HS6ST1, FGFR3, CDKL2, GPR4, GPR45, MEGF10, SOCS2, IL15RA, NKX6-1, DIRAS2, ERC2, LRRN1, CRISPLD1, FHIT, CA8, GLS, NPR3, IGSF1, CALB2, MACROD2, NGF, DRC11, PDLIM7, SCARA3, FOXE1, ADGRE2, MCTP1, CDH5, TRIM63, MLPH, RNF112, H3C6, VIT, TOX, KCNA3, KLF8, PCDH11X, GPC6, MYOM3, ADM, SEPTIN3, PROSER2, SCIN, DPF1, CEP295, SEMA7A, SLC38A11, C1orf115, RSBN1L, FHL2, TK1, RSPO1, ANKRD10, GCNT2, ST14, ADRA1D, AICDA, IL1RN, MELTF, TOGARAM2, LRATD2, FMO1, CILP, HOXC10, PDGFRL, SGCA, RPH3AL, PCSK2, LRRC25, NPY4R, CHST8, CYP19A1, EREG, SRD5A2, FUCA1, CALR, LGMN, SCN9A, NCAM2, FCRLA, GABRA2, NDRG2, CASP12, PLD1, EIF4E3, OTOF, ROBO2, PLXDC2, FBXW10, SLC5A3, PTPRD, DLX3, CLU, C1QTNF12, ANOS1, SLITRK1, RAB26, ICOSLG, AK7, DACH1, TAFA2, MRAP2, OXTR, CNN1, RAP1GAP, EGFLAM, MT2A, DBH, NFATC2, ETV1, H2AC8, SOST, TFAP2C, C5AR2, GAP43, LDLRAD2, RBP1, PODXL, TRPM8, AIRE, PI16, SLC24A2, KIFC2, SNCA, MGAM, TSPAN18, SLC38A5, MME, FGF1, TNFRSF11A, ETV4, FLNC, IL33, CLEC14A, FGFRL1, CLSTN2, DKK1, PI15, PDE5A, CSF2RA, FOS, MPPED2, CXCL12, ALDH1A1, PLAC9, NRG1, SLITRK5, SPINT2, BAMBI, KCNK13, DUSP6, IDH2, SHISA2, SERPINE1, SYNGR2, AQP1, FGF14, DUSP1, NPR1, SLC16A6, APBA2, STAC2, SPTSSB, GCNT3, VAV3, TSPAN31, CXCL5, INHBE, PSG8, TUBA1C, GPR141, FGF10, TRIM67, PNLDC1, MERTK, SPAG17, DHRS3, TRIML2, LAPTM5, SYNDIG1, LRATD1, GREM2, TEX35, SNAI1, MFAP4, COPZ2, LCNL1, CLEC3B, TIAM1, ACTC1, MYEF2, CES3, NARS2, FABP4, PRKAG3, LONRF2, TRPM2, CDHR1, MN1, GPR158, RHCE, KDELR2, SLC8A1, GBA3, KSR2, SEMA3G, FERMT1, MEOX2, CDCP1, VSIG1, FAM124A, TENT5B, CLDN1, GP1BA, CPNE5, DLK1, SP9, SPMAP2, ZFHX2, TMEM37, ARHGDIG, BFSP1, MAOA, WNK3, B4GALNT4, IGFBP5, ELMOD1, ELAPOR2, CIMIP6, TBX1, NAA35, EGR3, PRKN, SYN3, CDH8, SAMD11, REL, GKAP1, PCLO, PLN, KY, PLPP3, NGFR, FBN2, TMEM150C, ADHFE1, JPT1, S100A14, NKX2-6, AMOTL2, PSG1, KCNH8, BHMT, PLIN1, DNAJC6, TMEM132E, TENM1, ACTG2, NPY1R, CHRM3, GPC3, PXDNL, FSIP2, AK4, RASGRF2, PSG5, KANK4, ATRNL1, AKNAD1, TAFA5, S100A10, CDA, ACYP1, TPPP3, ADAMTS7, PCDH7, HSPB7, TEK, ADD2, MYSM1, POU2F2, TMEM51, ZNF730, DAPK1, BCL2L10, ANO5, RASD2, ID4, NR3C2, AFAP1L1, PIEZO2, TXK, NLGN4X, KLRF1, WNT9A, CPXM1, SPHKAP, HOXB5, NPAS4, LIPH, NFE2L3, CRACD, BEX2, FRMPD3, MIA3, NRXN2, SHISA9, RGL3, CHI3L1, OVGP1, CLCA2, EVI2B, XDH, STX1B, LAMP3, CADPS2, CPXM2, DLX1, PLA2G3, F3, PTCHD4, GPX3, KHDRBS3, ALX1, FCMR, HS3ST4, ICAM2, C1R, MAGI1, STC2, KCNB2, CD34, ACP5, PLCE1, H2AC13, BMP6, RND3, SUCNR1, CYP3A7, ST8SIA4, PRPS1, EMB, CCND2, C1QTNF2, ADGRG6, SHROOM2, ASPN, HSD17B3, RSBN1, AADAC, CORIN, NCR3LG1, PCDH8, SAMD5, TMEM47, EDN1, HTR1B, GDA, IFIT1B, MRC1, BEX4, ZFP36, LDLRAD4, SCN2B, COL3A1, SPATA46, CERS4, IL11RA, CLDN16, TEC, PDGFB, FMO2, CLIC6, TGM2, TUSC3, IGFBPL1, JUNB, CYTL1, SLCO2A1, HRCT1, RASL11B, TMEM170B, CACNA1G, NR6A1, CORO1A, LOXL4, PYHIN1, LRRN3, SCARA5, CADM2, OSR2, IGF1, CXCR4, CRHBP, CIMAP3, ALDH5A1, KCNF1, CRABP2, SMAD6, RAP1GAP2, LONRF3, KAZALD1, PRRX2, SPP1, TUBB, LHX2, CLDN20, CCL8, SLC27A6, GRIA1, HMGCR, SDK2, ZNF835, DHCR7, HID1, SLITRK6, CNNM1, AQP9, XPNPEP2, CDH10, LRRC4, GPC4, PTGER2, LEPR, RMC1, ADAMTS2, ARHGDIB, RUBCNL, ADGRB3, CDK18, SPSB4, PCDHA13, TMEM106A, IRX5, DIRAS1, HSD11B1, ADCYAP1, ABCC9, IQCJ, HSPB1, CLIC3, CFAP54, ATP8A2, RNF212, C17orf107, ECRG4, CBLN2, TDRD1, SHC2, PHKA1, HAPLN1, VWA3A, KCNH6, PCDH10, ACER2, SCN3B, JAG2, EGR1, DPT, CNTN4, ZNF474, HSPA4L, TUBA1B, MAMDC2, CLCNKA, RCAN2, PCDHA10, RNASEH2A, PLEKHD1, DIRAS3, DPY19L2, DCDC2, SLC24A3, LUZP2, ST6GAL1, PPP4R4, ERICH5, CKB, RPTN, PAQR9, DOK7, NOG, C6orf132, MYL10, CXCL6, HUNK, KIAA1217, CARMIL2, PCDH20, CCR6, ADGRD1, MMP7, PABPC4L, SNRPN, S1PR1, LSP1, ZFPM2, LRP1B, SLCO4C1, BCAN, ID3, FGFR2, GRK3, GPR26, HOXB6, GUCY1A2, ZNF648, IRAG1, EPHA3, VSTM2L, HRK, CRELD2, MGAT3, NR1D1, GATA6, TINAGL1, SNAP91, TRNP1, ANXA8, KRT7, CCDC68, LYST, TOM1L1, CXCL1, CFD, PCDH17, MYO16, ADAMTS19, LDB2, SNCAIP, TYRP1, SIM1, NEDD4L, ANGPTL5, ADGRB1, GRHL3, ST3GAL5, SFXN2, MFAP5, SLC46A3, TMEM92, RXFP1, HTRA3, KCNN2, COL11A1, TM7SF2, CHD7, RRM2, VANGL2, ALDH3A1, CDC45, ADGRL3, EGR4, GLI1, ANKRD2, C10orf67, COL2A1, LBH, TENT5C, SLITRK2, NRGN, PDE6G, TMEM217, DRD1, ADAMTS8, SRPX, WIF1, PCDHB3, CMKLR1, ST6GAL2, ERFE, KCNK6, EBF3, KCNMB2, L1CAM, HSD17B2, KIAA1671, SLC68A1, ADCY8, NR5A2, AVPR1A, SLC4A4, PNLIPRP3, GRHL2, GEM, CHMP4C, MC4R, KCNA2, LRRC4C, TIMP3, ARHGEF28, OLFML2B, ITM2A, BEND5, CDC50B, CEACAM1, SMAD9, NKD1, TMEM97, BRINP1, RAB38, CRLF1, ZNF483, SC5D, DDI1, SCN1A, ATXN1, ID2, SMAD7, EPC1, ZMAT4, KCNB1, PLCB1, PYCR3, CCIN, THBS4, KLF2, PEG3, ABLIM1, DUSP2, ST3GAL6, SIGLEC9, SLC6A1, PRXL2A, DNAH7, CAVIN1, SOWAHB, TCF19, GPLD1, STOX2, KLHL4, TRIM55, PTPN22, ANKRD33, CDH18, PIK3R6, HPD, PHLDA1, CTNNA3
